Paper: PMC6052026 (part 2 of 2)
Source: Rummagene, which extracts columns of genes from supplementary tables. Genes are given as human symbols even where the study used another organism, and not in the table's order.

Column: 41467_2018_5273_MOESM4_ESM.xlsx-Dimethyl_KR_Sites-Gene_names
Caption: Supplementary Data 2
Genes (31): ALYREF, ARMCX4, FIP1L1, FUS, HNRNPA0, HNRNPA1, HNRNPU, HNRNPUL1, IL36R, KHDRBS1, KRT19, MINK1, MYH10, MYH11, MYH9, NCKAP5L, NDUFV1, PABPC1, PABPC4, PXN, RLF, SFPQ, SNRPE, TAF15, TENM3, TNKS, TPR, TRA2B, XRN1, ZC3H12C, ZNF727

Column: 41467_2018_5273_MOESM4_ESM.xlsx--As_SAINTq_Analysis-Prey_-As
Caption: Supplementary Data 2
Genes (883): ABCE1, ABCF1, ABCF2, ABLIM1, ACACA, ACADVL, ACIN1, ACLY, ACP1, ACTB, ACTG1, ACTN1, ACTN4, ACTR2, ACTR3, ADAR, ADH5, AFG2B, AGPS, AHCY, AHNAK, AIMP1, AIMP2, AIP, AK4, AKR1A1, AKR1C1, AKR1C2, AKR1C3, ALDOA, ALPL, ALYREF, ANP32E, ANXA1, ANXA5, ANXA6, AP2A1, AP2A2, AP2B1, AP2M1, AP2S1, ARF4, ARF6, ARHGEF2, ARMCX3, ARPC1A, ARPC1B, ARPC2, ARPC3, ARPC5, ARPC5L, ASNS, ATAD3A, ATAD3B, ATIC, ATP1A2, ATP5F1A, ATP5F1B, ATP5F1C, ATP5PO, ATP6V1A, ATXN2L, AURKB, B3GALT6, BAG2, BAG3, BANF1, BASP1, BAZ1B, BCLAF1, BLVRA, BRIX1, BUB3, BUD23, BYSL, BZW1, C1QBP, C1orf35, C8orf33, CACNA2D1, CACYBP, CAD, CALD1, CALML5, CALR, CANX, CAPRIN1, CAPZA1, CAPZA2, CAPZB, CASC3, CBR1, CCAR2, CCDC127, CCDC59, CCN1, CCT2, CCT3, CCT4, CCT5, CCT6A, CCT7, CCT8, CD44, CD59, CDC42, CDC5L, CDC73, CDK1, CDK4, CDKN2A, CFL1, CFL2, CHCHD3, CHLSN, CHMP2A, CHMP4B, CHMP5, CHORDC1, CKAP4, CKB, CLIC1, CLTA, CLTB, CLTC, CLU, CNBP, CNN2, CNOT1, COBL, COL5A1, COL8A1, COLGALT1, COPA, COPB2, COPE, COPG1, COPS3, COPZ1, CORO1B, CORO1C, CPNE1, CPNE3, CPS1, CPSF6, CRTC2, CS, CSDE1, CSE1L, CSNK1A1, CSRP2, CSTB, CTNNA2, CTNND1, CTPS1, CUX1, CYB5R3, DAP3, DARS1, DBN1, DCD, DDB1, DDX1, DDX17, DDX18, DDX20, DDX21, DDX27, DDX46, DDX47, DDX5, DDX50, DDX6, DECR1, DEK, DHX15, DHX30, DHX9, DIMT1, DLST, DNAJA1, DNAJB1, DNAJC13, DNAJC7, DNAJC9, DOCK7, DPM1, DSC1, DSG2, DSP, DST, DSTN, DUT, DYNC1H1, DYNLL1, EBNA1BP2, ECD, EDC4, EEF1B2, EEF1D, EEF1G, EEF2, EFTUD2, EIF2AK2, EIF2S1, EIF3A, EIF3B, EIF3D, EIF3E, EIF3F, EIF3G, EIF3I, EIF3J, EIF3L, EIF3M, EIF4A3, EIF4E, EIF4G1, EIF5B, EIF6, ELAVL1, ELOC, EMD, ENO1, EPPK1, EPRS1, ERGIC1, ERH, ESYT1, ETFA, ETFB, EXOSC2, EXOSC3, EXOSC4, EXOSC5, EXOSC6, EXOSC7, FABP5, FAM120A, FARSA, FARSB, FASN, FAU, FBL, FBRS, FBXO30, FDPS, FKBP4, FLG2, FLII, FLNA, FLNB, FLNC, FMR1, FOLR1, FRG1, FSCN1, FTH1, FUS, FXR1, FXR2, G3BP1, G3BP2, G6PD, GANAB, GAPDH, GAR1, GART, GCN1, GEMIN5, GIPC1, GLIPR2, GLRX3, GNAI2, GNAI3, GNB1, GNG12, GNL3, GOLGA2, GOT2, GPC1, GRN, GSN, GSR, GSTM3, GSTP1, GTF2I, GTPBP4, H1-10, H1-2, H1-3, H1-4, H1-5, H3C1, H4C1, HADHA, HADHB, HBA2, HDLBP, HLA-A, HMGA1, HNRNPA0, HNRNPA2B1, HNRNPA3, HNRNPAB, HNRNPC, HNRNPD, HNRNPDL, HNRNPF, HNRNPH1, HNRNPH3, HNRNPK, HNRNPL, HNRNPM, HNRNPR, HNRNPU, HNRNPUL1, HRNR, HSP90AA1, HSP90AB1, HSP90B1, HSPA1A, HSPA1L, HSPA4, HSPA5, HSPA8, HSPA9, HSPB1, HSPBP1, HSPD1, HSPG2, HSPH1, HTATIP2, HTRA1, HUWE1, IARS1, IFI16, IGF2BP1, IGF2BP3, ILF2, ILF3, IMMT, IMPDH1, IMPDH2, INF2, IPO4, IPO5, IPO7, IPO9, IQGAP1, ISG15, ITPR1, ITPR3, ITPRID2, JMY, JUP, KCTD12, KHDRBS1, KHSRP, KIF14, KIF23, KIF27, KIF2A, KIF5B, KPNA2, KPNA4, KPNB1, KPRP, KRIT1, KRT1, KRT10, KRT13, KRT14, KRT16, KRT17, KRT18, KRT2, KRT33B, KRT4, KRT5, KRT6C, KRT7, KRT72, KRT77, KRT78, KRT8, KRT85, KRT9, LACTB, LANCL1, LARP1, LARP4, LARP4B, LDHA, LDHAL6B, LDHB, LEMD2, LGALS1, LGALS3, LIG3, LIMCH1, LMNA, LMO7, LPCAT1, LRPPRC, LRRC59, LRRFIP2, LSM12, LUC7L2, LUC7L3, LUZP1, MACROH2A1, MAP1B, MAP4, MAP7, MAP7D1, MAPK1IP1L, MAPRE1, MAPRE3, MAT2B, MATR3, MCM2, MCM3, MCM5, MCM6, MCM7, MDH2, MGST1, MISP, MITD1, MORF4L2, MOV10, MPG, MPO, MPRIP, MRM1, MRPL12, MRPL15, MRPL17, MRPL19, MRPL45, MRPL47, MRPS11, MRPS18B, MRPS2, MRPS22, MRPS25, MRPS28, MRPS7, MRTO4, MSN, MTCH2, MTHFD1, MTHFD2, MVP, MYBBP1A, MYG1, MYH10, MYH11, MYH9, MYL6B, MYL9, MYO10, MYO18A, MYO1B, MYO1C, MYO1E, MYO1G, MYO5A, MYO6, NAA15, NACA, NAP1L1, NAT10, NCAPG, NCAPG2, NCBP1, NCBP2, NCCRP1, NCKAP5L, NDUFA9, NDUFS3, NDUFV1, NES, NEXN, NFATC1, NHP2, NIFK, NIP7, NIPSNAP1, NIPSNAP2, NMNAT1, NOL6, NONO, NOP2, NOP56, NOP58, NOSIP, NPM1, NPM3, NQO1, NSUN2, NSUN4, NT5C3A, NUCLEOLIN, NUDC, NUDT16, NUDT21, NUFIP2, NUP155, NUP214, OTUB1, PA2G4, PABPC4, PACSIN3, PAICS, PALM2AKAP2, PARP1, PARP14, PARP4, PAWR, PCBP1, PCID2, PCNA, PDCD10, PDCD6, PDCD6IP, PDE3A, PDHB, PDIA3, PDIA6, PDLIM5, PDZD11, PES1, PFAS, PFKP, PFN1, PGAM5, PGK1, PHB1, PHB2, PHGDH, PIH1D1, PKM, PLD1, PLEC, PLEKHA5, PLOD1, PLOD2, PLOD3, PLS3, PNN, PNO1, POLRMT, PPA1, PPIA, PPIB, PPID, PPM1G, PPP1CB, PPP1R12A, PPP1R18, PPP2R1A, PPP6C, PRC1, PRDX1, PRDX2, PRDX3, PRDX5, PRDX6, PRG2, PRKAR1A, PRKDC, PRKRA, PRMT1, PRMT5, PRPF19, PRPF38B, PRPF8, PRRC2A, PRSS1, PSMA1, PSMA5, PSMA7, PSMC2, PSMC3, PSMC4, PSMC5, PSMC6, PSMD1, PSMD13, PSMD14, PSMD2, PSMD3, PSMD4, PSMD6, PSMD7, PSME3, PSMF1, PTBP1, PTGES2, PTGES3, PTMA, PUM1, PURA, PURB, PYCR1, PYCR3, RAB14, RAC1, RACGAP1, RACK1, RAI14, RALY, RAN, RANBP1, RANGAP1, RARS1, RBM14, RBM3, RBM8A, RCC2, RDH11, RFC1, RFC2, RFC3, RFC4, RFC5, RHOC, RPA1, RPA2, RPA3, RPF2, RPL10, RPL10A, RPL11, RPL12, RPL13, RPL13A, RPL14, RPL15, RPL17, RPL18, RPL18A, RPL19, RPL21, RPL22, RPL22L1, RPL23, RPL23A, RPL24, RPL26L1, RPL27, RPL27A, RPL28, RPL29, RPL3, RPL30, RPL31, RPL32, RPL34, RPL35, RPL35A, RPL36, RPL37A, RPL38, RPL4, RPL5, RPL6, RPL7, RPL7A, RPL7L1, RPL8, RPL9, RPLP1, RPLP2, RPN1, RPS11, RPS12, RPS13, RPS14, RPS15, RPS15A, RPS16, RPS18, RPS19, RPS2, RPS20, RPS23, RPS24, RPS25, RPS27, RPS27L, RPS28, RPS3, RPS3A, RPS4X, RPS5, RPS6, RPS7, RPS8, RPS9, RPUSD3, RRBP1, RRM1, RSL1D1, RTCB, RTRAF, RUVBL1, RUVBL2, S100A10, S100A11, S100A16, S100A2, S100A4, S100A8, SAFB, SAMM50, SCRIB, SDCBP, SEC13, SERBP1, SERPINB5, SERPINH1, SF3B1, SF3B2, SF3B3, SF3B6, SFN, SFPQ, SFXN3, SHMT2, SKIC8, SKP1, SLC25A1, SLC25A11, SLC25A13, SLC25A5, SLC3A2, SLTM, SMARCA5, SMC3, SMNDC1, SMTN, SNAPIN, SND1, SNRNP70, SNRPA, SNRPA1, SNRPD1, SNRPD2, SNRPD3, SNRPE, SNU13, SNW1, SNX18, SNX9, SOD1, SPECC1, SPTAN1, SPTBN1, SPTBN2, SQSTM1, SRM, SRP14, SRP9, SRPRB, SRRM1, SRRM2, SRRT, SRSF1, SRSF10, SRSF11, SRSF3, SRSF6, SRSF7, SRSF9, SSB, SSBP1, STIP1, STRAP, STUB1, SUB1, SUPT16H, SVIL, SYNCRIP, TAF15, TAGLN2, TARDBP, TARS1, TCEA1, TCOF1, TCP1, TFB1M, TFB2M, TFE3, TFRC, TGFBI, TGM2, THOC2, THOC6, THRAP3, THY1, TJP1, TJP2, TKT, TLN1, TMED10, TMEM43, TMOD1, TMOD3, TMPO, TMSB10, TNKS, TNPO1, TOMM20, TOMM34, TOP1, TPI1, TPM1, TPM2, TPM3, TPM4, TRA2B, TRANK1, TRAP1, TRIM21, TRIM28, TRIM56, TRIP13, TRMT61A, TSLIG3A, TSR1, TUBA1B, TUBA4A, TUBB, TUBB4A, TUBB4B, TUFM, TWF1, TWF2, TXN, TXNL1, U2AF1, UBA1, UBAP2L, UBTF, UBXN1, UGDH, UMPS, UNC45A, UPF1, USP10, USP5, VAPA, VAPB, VARS1, VCP, VDAC1, VDAC2, VIM, WARS1, WDR1, WDR5, WDR74, WDR82, XPO1, XRCC5, XRCC6, YARS1, YBX1, YBX3, YWHAB, YWHAE, YWHAG, YWHAH, YWHAQ, YWHAZ, ZC3H15, ZC3HAV1, ZCCHC10, ZFHX3, ZSCAN29

Column: 41467_2018_5273_MOESM4_ESM.xlsx-As_SAINTq_Analysis-Prey_As
Caption: Supplementary Data 2
Genes (1232): AARS1, AASDHPPT, ABCE1, ABCF1, ABCF2, ABLIM1, ACACA, ACADVL, ACIN1, ACLY, ACP1, ACSL4, ACTB, ACTN1, ACTN4, ACTR2, ACTR3, ADAR, ADCY1, ADH5, AFG2B, AGPAT5, AGPS, AHCY, AHNAK, AIMP1, AIMP2, AIP, AK1, AKAP17A, AKR1A1, AKR1B1, AKR1C1, AKR1C2, AKR1C3, ALDH18A1, ALDH3A2, ALDOA, ALG13, ALPL, ALYREF, ANK3, ANKFY1, ANKLE2, ANP32E, ANTXR1, ANXA1, ANXA3, ANXA5, ANXA6, AP2A1, AP2B1, AP2M1, AP2S1, APOL2, APRT, ARF4, ARF6, ARGLU1, ARHGEF1, ARHGEF2, ARHGEF40, ARL8B, ARMCX2, ARMCX3, ARPC1A, ARPC1B, ARPC2, ARPC3, ARPC5, ARPC5L, ASCC3, ASNS, ASPH, ATAD3A, ATIC, ATP5F1A, ATP5F1B, ATP5F1C, ATP5PO, ATP6V1A, ATXN2, ATXN2L, AURKB, B3GALT6, BAG2, BAG3, BANF1, BCAS2, BCLAF1, BLTP2, BLVRA, BMS1, BRIX1, BRK1, BST2, BTF3, BUB1B, BUB3, BUD23, BZW1, C1QBP, C1orf174, C1orf35, C8orf33, CACNA2D1, CACYBP, CAD, CADPS2, CALD1, CALML5, CANX, CAPG, CAPN2, CAPRIN1, CAPZA1, CAPZA2, CAPZB, CARHSP1, CASC3, CASP14, CAVIN1, CAVIN3, CBFB, CBR1, CBX3, CCAR2, CCDC127, CCDC137, CCN1, CCT2, CCT3, CCT4, CCT5, CCT6A, CCT7, CCT8, CD2AP, CD44, CDA, CDC123, CDC37, CDC42, CDC5L, CDK1, CDK4, CDK9, CDKN2A, CENPF, CENPV, CFL1, CFL2, CHD4, CHMP1A, CHMP1B, CHMP2A, CHMP4A, CHMP4B, CHMP5, CHORDC1, CHTOP, CIAO1, CIAO2B, CIT, CKAP2, CKAP4, CKAP5, CKB, CLIC1, CLIC4, CLNS1A, CLTA, CLTB, CLTC, CLU, CMSS1, CNN2, CNN3, CNOT1, CNOT9, COBL, COG5, COL1A1, COL4A2, COL5A1, COL8A1, COLGALT1, COPA, COPB1, COPB2, COPE, COPG1, COPS4, COPS5, CORO1B, CORO1C, COTL1, CPNE1, CPNE3, CPS1, CPSF1, CPSF6, CRTC2, CS, CSDE1, CSE1L, CSNK1A1, CSNK2A2, CSRNP3, CSRP1, CSRP2, CSTA, CSTB, CTNNA1, CTNND1, CTPS1, CTSA, CTTN, CUX1, CYB5R3, DAP3, DAPL1, DARS1, DBN1, DBNL, DBT, DCD, DCTN1, DCTN3, DDB1, DDOST, DDX1, DDX17, DDX18, DDX20, DDX21, DDX27, DDX46, DDX5, DDX50, DDX54, DDX56, DDX6, DECR1, DEK, DHX15, DHX30, DHX36, DHX9, DIAPH1, DIMT1, DLAT, DLST, DNAAF5, DNAJA1, DNAJA3, DNAJB1, DNAJB11, DNAJB2, DNAJB4, DNAJC11, DNAJC7, DNMBP, DOCK7, DPM1, DPYSL2, DPYSL3, DRG1, DSC1, DSG1, DSG2, DSP, DST, DSTN, DUSP23, DUT, DYNC1H1, DYNC1I2, DYNLL1, EBNA1BP2, ECD, EDC4, EDIL3, EEF1B2, EEF1D, EEF1G, EEF2, EFTUD2, EGFR, EIF2A, EIF2AK2, EIF2B2, EIF2B5, EIF2S1, EIF2S2, EIF3A, EIF3B, EIF3D, EIF3E, EIF3F, EIF3G, EIF3I, EIF3J, EIF3K, EIF3L, EIF3M, EIF4A3, EIF4B, EIF4E, EIF4G1, EIF4G2, EIF4G3, EIF5, EIF5A2, EIF5B, ELAVL1, ELOB, ELOC, ELP1, EMD, ENO1, EPPK1, EPRS1, ERAL1, ERGIC1, ERH, ETFA, ETFB, EXOC4, EXOSC1, EXOSC10, EXOSC2, EXOSC3, EXOSC4, EXOSC6, EXOSC7, EXOSC8, FABP5, FADS2, FAF2, FAM120A, FARSB, FASN, FAU, FBL, FDPS, FGF2, FKBP4, FKBP8, FLG2, FLII, FLNA, FLNB, FLNC, FMR1, FN3KRP, FNDC3B, FOLR1, FREM2, FRG1, FSCN1, FTH1, FTSJ3, FUBP3, FUS, FXR1, FXR2, FYCO1, G3BP1, G3BP2, G6PD, GALK1, GANAB, GAPDH, GAPVD1, GART, GCFC2, GCLM, GCN1, GDF15, GEMIN4, GEMIN5, GFM1, GFPT1, GFUS, GIPC1, GLB1, GLIPR2, GLRX3, GMPS, GNAI1, GNAI2, GNAI3, GNB1, GNG12, GNL2, GNL3, GOLGA2, GOT2, GPATCH11, GPC1, GPT, GRHPR, GRWD1, GSN, GSR, GTF2I, GTF3C4, GTPBP4, GUK1, GULP1, H1-0, H1-1, H1-10, H1-2, H1-3, H1-4, H1-5, H4C1, HADHA, HADHB, HAUS1, HAX1, HBA1, HBA2, HDLBP, HEATR1, HECTD1, HINT1, HLA-A, HMGA1, HNRNPA0, HNRNPA2B1, HNRNPA3, HNRNPAB, HNRNPC, HNRNPD, HNRNPDL, HNRNPF, HNRNPH1, HNRNPH2, HNRNPH3, HNRNPK, HNRNPL, HNRNPM, HNRNPR, HNRNPU, HNRNPUL1, HP1BP3, HRNR, HSP90AA1, HSP90AB1, HSP90B1, HSPA1A, HSPA4L, HSPA5, HSPA8, HSPA9, HSPB1, HSPBP1, HSPD1, HSPG2, HSPH1, HTATIP2, HTRA1, HUS1, HUWE1, HYOU1, IARS1, IDH3A, IFI16, IGF2BP1, IGF2BP3, IK, ILF2, ILF3, ILKAP, IMMT, IMP4, IMPDH1, IMPDH2, INF2, INPPL1, IPO4, IPO5, IPO7, IPO9, IQGAP1, IQGAP2, IQGAP3, ISG15, ITPA, ITPR3, ITPRID2, JMY, JUP, KARS1, KCTD12, KDM1A, KHDRBS1, KHDRBS3, KHSRP, KIF11, KIF14, KIF20A, KIF23, KIF27, KIF2A, KIF2C, KIF5B, KNSTRN, KPNA2, KPNA3, KPNA4, KPNB1, KPRP, KRIT1, KRT1, KRT10, KRT13, KRT14, KRT16, KRT17, KRT18, KRT2, KRT33B, KRT34, KRT36, KRT4, KRT5, KRT6A, KRT6B, KRT6C, KRT7, KRT72, KRT77, KRT78, KRT79, KRT8, KRT80, KRT85, KRT86, KRT9, KTI12, LACTB, LAMP1, LANCL1, LARP1, LARP4, LARS1, LASP1, LDHA, LDHAL6B, LDHB, LEMD2, LGALS1, LGALS3, LGALS7, LIG3, LIMCH1, LMAN1, LMNA, LMO7, LRPPRC, LRRC47, LRRC59, LRRFIP1, LRRFIP2, LSG1, LSM12, LUC7L2, LUC7L3, LUZP1, LYZ, LZTS3, MACF1, MACROH2A1, MADD, MAP1B, MAP2K3, MAP4, MAP7, MAP7D1, MAPK1, MAPK14, MAPK1IP1L, MAPRE1, MAPRE2, MAPRE3, MAT2A, MAT2B, MATR3, MCM2, MCM3, MCM4, MCM5, MCM6, MCM7, MCMBP, MCRIP2, MDH2, METTL2A, METTL2B, MICAL3, MISP, MITD1, MKI67, MLF2, MMS19, MND1, MORF4L2, MOV10, MPG, MPRIP, MPST, MRM1, MRPL12, MRPL15, MRPL17, MRPL19, MRPL28, MRPL3, MRPL39, MRPL4, MRPL43, MRPL45, MRPL47, MRPL49, MRPS11, MRPS2, MRPS22, MRPS25, MRPS28, MRPS31, MRPS7, MRPS9, MRTO4, MSN, MTCH2, MTDH, MTHFD1, MTHFD2, MTPN, MVP, MYADM, MYBBP1A, MYG1, MYH10, MYH11, MYH14, MYH9, MYL6B, MYL9, MYO10, MYO18A, MYO1B, MYO1C, MYO1E, MYO1G, MYO5A, MYO6, MYOF, NAA10, NACA, NAGK, NAP1L1, NAP1L4, NARS1, NASP, NAT10, NCAPG, NCAPH, NCBP1, NCBP2, NCKAP5L, NDUFA9, NDUFB4, NDUFS3, NDUFV1, NES, NEXN, NFATC1, NGDN, NHP2, NHSL1, NIFK, NIPSNAP1, NMNAT1, NMRAL1, NOB1, NOL6, NONO, NOP2, NOP56, NOP58, NOSIP, NPM1, NPM3, NQO1, NSF, NSUN2, NSUN4, NT5C3A, NUBP2, NUCLEOLIN, NUDT1, NUDT16, NUFIP2, NUMA1, NUP107, NUP155, NUP214, NUP35, NUP88, NUP93, OAS3, OGT, OTUB1, OTULIN, PA2G4, PABPC4, PACSIN3, PAFAH1B2, PAICS, PAIP1, PALLD, PALM2AKAP2, PARK7, PARP1, PARP14, PARP4, PAWR, PCBP1, PCID2, PCNA, PDCD10, PDCD6, PDCD6IP, PDE3A, PDHB, PDIA3, PDLIM1, PDLIM5, PDLIM7, PDXDC1, PDZD11, PEBP1, PELO, PES1, PFAS, PFDN2, PFDN6, PFKL, PFKP, PFN1, PFN2, PGAM5, PGAP3, PGD, PGK1, PGK2, PHB1, PHB2, PHGDH, PIH1D1, PIR, PKM, PKP1, PKP3, PLA2G4A, PLD1, PLEC, PLEKHA5, PLEKHG3, PLK1, PLOD1, PLOD3, PLS3, PMVK, PNN, PNO1, POLR1C, POLR2B, POLR2H, POLRMT, POP7, PPA1, PPAN, PPFIA1, PPIA, PPIB, PPID, PPM1G, PPP1CB, PPP1R12A, PPP1R12C, PPP1R18, PPP1R35, PPP1R9B, PPP2R1A, PPP6C, PRC1, PRDX1, PRDX2, PRDX5, PRDX6, PRKACB, PRKAR1A, PRKCA, PRKDC, PRKRA, PRMT1, PRMT5, PRPF19, PRPF38B, PRPF40A, PRPF8, PRPS2, PRR11, PRRC2A, PRRC2C, PRSS1, PSAT1, PSMA1, PSMA4, PSMA5, PSMA7, PSMC1, PSMC2, PSMC4, PSMC5, PSMC6, PSMD1, PSMD13, PSMD14, PSMD2, PSMD3, PSMD4, PSMD6, PSMD7, PSMD8, PSMD9, PSME3, PTBP1, PTGES2, PTGES3, PTGR1, PTMA, PUM1, PURA, PURB, PYCR1, PYCR3, QKI, QNG1, QPCTL, RAB14, RAB7A, RABGGTB, RAC1, RACGAP1, RACK1, RAD1, RAD50, RAE1, RAI14, RALY, RAN, RANBP1, RANBP2, RANGAP1, RAP1GDS1, RARS1, RASSF3, RBM14, RBM25, RBM28, RBM8A, RCC2, RCL1, RDH11, RDX, RFC1, RFC2, RFC3, RFC4, RFC5, RHOC, RIMOC1, RNF213, RNH1, RO60, RPA1, RPA2, RPA3, RPF2, RPL10, RPL10A, RPL11, RPL12, RPL13, RPL13A, RPL14, RPL15, RPL17, RPL18, RPL18A, RPL19, RPL21, RPL22, RPL22L1, RPL23, RPL23A, RPL24, RPL27, RPL27A, RPL28, RPL29, RPL3, RPL30, RPL31, RPL32, RPL34, RPL35, RPL35A, RPL36, RPL37A, RPL38, RPL4, RPL5, RPL6, RPL7, RPL7A, RPL7L1, RPL8, RPL9, RPLP1, RPLP2, RPN1, RPP38, RPS11, RPS12, RPS13, RPS14, RPS15, RPS15A, RPS16, RPS18, RPS19, RPS19BP1, RPS2, RPS20, RPS21, RPS23, RPS24, RPS25, RPS27, RPS27L, RPS28, RPS3, RPS3A, RPS4X, RPS5, RPS6, RPS7, RPS8, RPS9, RPUSD3, RRBP1, RRM1, RRP1, RRP12, RRP15, RRP7A, RSL1D1, RSL24D1, RSU1, RTCB, RTL8C, RTRAF, RUVBL1, RUVBL2, S100A10, S100A11, S100A13, S100A16, S100A2, S100A4, S100A6, S100A8, S100A9, SAC3D1, SAFB, SAMM50, SAP18, SBDS, SCPEP1, SCRIB, SEC13, SEC16A, SEC22B, SEC61B, SEH1L, SEMA3C, SERBP1, SERPINB5, SERPINH1, SF3B1, SF3B2, SF3B3, SF3B6, SFN, SFPQ, SFXN3, SHMT2, SKIC3, SKIC8, SLC25A1, SLC25A11, SLC25A3, SLC25A5, SLC39A7, SLC3A2, SLC6A9, SLIRP, SLTM, SMARCA5, SMC2, SMC3, SMC4, SMN1, SMNDC1, SMTN, SND1, SNRNP200, SNRNP40, SNRNP70, SNRPA, SNRPA1, SNRPB2, SNRPD1, SNRPD2, SNRPD3, SNRPE, SNU13, SNW1, SNX18, SNX3, SNX9, SORD, SPATS2L, SPCS2, SPCS3, SPECC1, SPTAN1, SPTBN1, SPTBN2, SQSTM1, SRM, SRP14, SRP72, SRP9, SRPRB, SRRM1, SRRM2, SRRT, SRSF1, SRSF10, SRSF3, SRSF5, SRSF6, SRSF7, SRSF9, SSBP1, STAT3, STIP1, STK10, STK3, STK4, STRAP, STUB1, SUB1, SUGT1, SUPT16H, SVIL, SWAP70, SYF2, SYNCRIP, TAF15, TAF1L, TAGLN2, TALDO1, TARDBP, TARS1, TBC1D2, TBCA, TBCB, TBL2, TCEA1, TCOF1, TCP1, TES, TFB1M, TFB2M, TFE3, TFRC, TGFBI, TGM2, THAP1, THEM6, THOC2, THOC3, THOC6, THRAP3, TJP1, TJP2, TKT, TLN1, TMED10, TMED9, TMEM160, TMEM43, TMOD3, TMPO, TMX1, TNKS, TNPO1, TNPO3, TNS1, TNS4, TOM1, TOMM20, TOMM34, TOMM40, TOP1, TOP2A, TOP2B, TPM1, TPM2, TPM3, TPM4, TRA2A, TRA2B, TRABD, TRAP1, TRAPPC3, TRIM21, TRIM25, TRIM28, TRIM32, TRIM47, TRIM56, TRIO, TRIP13, TRMT112, TSFM, TSLIG3A, TSR1, TST, TTI1, TTLL12, TUBA1B, TUBA4A, TUBA8, TUBB, TUBB3, TUBB4B, TUBB6, TUFM, TWF1, TWF2, TXN, TXNL1, U2AF1, U2AF2, UBA1, UBAP2L, UBE2M, UBTF, UBXN1, UCHL5, UFD1, UGDH, UGGT2, UNC13D, UNC45A, UPF1, UPF2, USP10, USP14, USP5, UTP20, VAPA, VAPB, VARS1, VCP, VDAC1, VDAC2, VIM, VPS26A, VPS35, WARS1, WDR1, WDR43, WDR5, WDR82, XPO1, XPO5, XPOT, XRCC5, XRCC6, XRN1, XRN2, YARS1, YBX1, YBX3, YTHDF2, YWHAB, YWHAE, YWHAG, YWHAH, YWHAQ, YWHAZ, ZC3H15, ZC3HAV1, ZC3HAV1L, ZCCHC10, ZFHX3, ZNF346, ZNF44, ZNF622, ZNF708
